Paper: PMC3502714
Source: Rummagene, which extracts columns of genes from supplementary tables. Genes are given as human symbols even where the study used another organism, and not in the table's order.

Column: v1.xml-Table_1-Gene
Genes (6): GNAS, ENPP1, PHEX, FGFR1, DMP1, FGF23
